Paper: PMC12420692 (part 2 of 5)
Gene lists read by software from the paper's tables and supplementary files (Rummagene). Names were converted to human gene symbols, whatever the organism studied; row order is not kept.

Column: 11060_2025_5151_MOESM1_ESM.xlsx-S_Table_9-S_Table_9_Gene-level_summary_of_proteins_significantly_differentiating_WHO_Grade_2_from_WHO_Grade_1
Genes (746): AKAP12 HSP90B1 HNRNPA2B1 LSAMP IQGAP1 PRKDC SND1 SLC4A1 AHSA1 PEBP1 CALM2 HNRNPC RARS1 HSPB1 XRCC6 SUMO2 HEBP1 SF3B1 ALDOA UQCRC2 PKM PPP2R1A PDHA1 ECH1 PTPRZ1 TOMM70 SUB1 SUCLG1 COPB2 RTN1 RPL3 GSS SNX3 PSMA1 OXCT1 FABP7 C4B AP2M1 RHOA ATP5F1A MARCKS S100A13 TMPO SEPTIN5 STX1B ALDH9A1 ITPA RPL4 VAPB ERP29 NAP1L1 NDUFA11 DECR1 TAGLN3 LRPPRC FLOT2 RAN ILF3 KPNB1 RPS3A SLC3A2 CAPG NNT H1-0 RPS2 ATP5PD HBA1 CANX HSD17B12 SNCA ASS1 CCT3 GNAO1 UBQLN2 TWF2 LGALS3 MYH9 PPP1CB H4C1 PHB1 FKBP2 GOT1 SH3GL1 TPPP LUM RAB14 SACM1L YWHAG ARF1 CLU U2AF2 CLIC4 GDI2 UBE2V1 PCCB CKAP4 PON1 APOB EPHX1 RPS6 FGA PRDX5 ANK1 COPS4 HSPG2 COL6A2 GSTO1 CCDC124 TNPO1 DNM1 ALCAM NQO1 UQCRC1 KNG1 PPP2R2A RPL35A COX5B DYNLRB1 PFN1 DPYSL3 ARPC4-TTLL3 GNB1 LUC7L2 SLC25A6 PLCD1 GDI1 CCT8 SLC25A5 NUDC PLEC RPL9 TUBB4B QDPR ANK2 HYOU1 HAGH PRKCA GLUD1 TUBB4A UBA1 AP2B1 IGLL5 CFB MAOB SYN2 BCAN H2BC15 RAD23B CORO1B TUBA8 SPTAN1 DPYSL2 COTL1 GSTP1 MGST3 VDAC2 VIM MACROH2A1 GLRX ETFB MSN ORM1 SLC25A22 CISD1 WARS1 ARHGDIA DNM2 MDH2 GNG7 ALDH7A1 PTGES3 RTN4 RHEB IMPA1 CD14 NEFM MAP2 LMNA HACD2 ATP1A2 ADD1 PAFAH1B1 GFAP NDUFS4 TLN1 PGK1 RPS11 RAB1A BDH2 ENO1 FGG ITIH1 RAB8B PAICS HSPA1B ANXA2 ANP32E PLS3 RPLP2 AK4 AHCYL1 PCBP1 NPM1 ST13 AFG3L2 TXNL1 CDC37 CCT5 OLA1 EHD1 SYNGR1 SYN1 C3 GAP43 MAP1B ATP5F1B CA1 ENO2 AIFM1 RNPEP SEC14L2 CYB5R3 EIF5A GLUL DLAT C4BPA NAXE HP1BP3 ATP1B1 VDAC1 TMX1 HADHB EEF2 CALU PDIA4 CALD1 FDPS TPI1 COL4A1 CD44 ATP5PO NTM RPL5 HDGF RAB35 LGALS1 ARF4 CRK GNAS TNC CSRP1 DNM1L NSFL1C NPEPPS SEPTIN11 SEC22B MATR3 RPL12 LANCL1 PSMD11 SLC1A3 SOD2 RPL11 AKR7A2 HNMT VDAC3 SFXN1 SELENBP1 ACTN1 ENPP6 UBE2L3 GNG12 EPB41L2 PFKP RPL17 S100A4 VCP NAPA PGM2L1 CAT HNRNPH3 RPS8 PSME1 VCL PGLS CUTA BCAP31 H3-3B HSPA5 PRXL2A ACTR1A AHCY RAP2A HK1 TPM3 AP2A1 YWHAQ YKT6 SRSF3 APOA2 HNRNPK ACLY DSTN EIF3J PURA PFN2 YWHAE CD9 DNAJA1 PDIA6 HSP90AB1 ANXA4 S100A11 FSCN1 HIP1 AHNAK TKT G6PD LMAN1 DDOST PFDN4 MAT2A PFKL FKBP3 QKI ILF2 TXNRD1 GSTM3 SERPING1 RPL8 HNRNPU PRDX6 SNCG ATP6V1E1 PLG RPL24 WDR1 AGT YWHAB HINT1 RPL23 AKR1B1 LAMTOR2 IDH3A S100B RAB2A CAND1 PHGDH AP2A2 CMBL PSMA7 PCBP3 MDH1 CCT7 FHL1 APMAP DDAH2 RPL7A ARPC3 RALA BLVRA HSPD1 TUBA4A EIF4E HP H2AX ANXA11 PSAT1 COL6A3 LAP3 EEA1 RAB6A EIF1AY TPPP3 GPD1L CCT4 RHOC HSP90AA1 EWSR1 MAP1A COX8A CDK3 IDH1 TUBB UQCRH ATP5F1D DHX9 UQCR10 RPL23A MT-CO2 F13A1 YWHAH TF PSMC3 ABHD10 PEPD UQCRFS1 RAB7A CTNNA2 CYCS TNR LMNB2 HPRT1 RPS3 APEH GNG2 LAMC1 RPL28 BANF1 HSPA9 SPTBN1 ACTN4 GATD3 LCP1 TRMT2A RCN1 HNRNPA1 XRCC5 RAB10 ANXA1 LTF VSNL1 CCT2 SEPTIN9 RALB PAK2 CAPN1 RPL22 ATP1A3 VAPA CADM2 RPLP1 MTPN GNAI2 NAPG MYL6 ATIC RDX CBR1 PTRHD1 THY1 HSPA4 YWHAZ PRKCSH SNRPE FBN1 FLNA APOE SAR1A IDH2 ATP6V1B2 ATP1A1 LMNB1 RPLP0 HBD SYT1 TPT1 TSG101 CAST NDUFV1 INA LETM1 SCARB2 PRDX3 COPZ1 LRRC47 PSAP ENOPH1 CPNE3 PSMB6 ANXA7 TUBB2A TAGLN2 ATP2B4 RAB31 RUFY3 ERLIN2 ALDOC PA2G4 ITIH2 FLNB ALDH4A1 PRDX4 EEF1E1 HBB PDCD6IP CKB PSMA5 SEPTIN6 HNRNPH1 AHSG CFL1 RUVBL2 HACD3 SURF4 SUCLA2 EIF4A1 ATOX1 RALY NCAM1 PPIA COMT RNH1 TUBB3 KIF5B IPO5 CST3 VAT1 ACTR3 DLD RPSA RPN2 CCT6A TALDO1 RPL18A ARHGDIB ATP6V1G1 TAGLN IMPDH2 RTCB PPP3CA ETFA GLTP PDHB SOD1 ARPC1A NACA PGAM1 HMGB1 EEF1G SH3GLB1 FN1 SLC25A3 NUTF2 GBP1 MAPK3 FARSB CFL2 CALR CHMP2A ADH5 MTHFD1 BASP1 GPD2 SERPINA1 IMMT HNRNPR MOGS RPL32 FASN CYFIP1 LASP1 DCTN2 APOA4 PHB2 DDT SERPINC1 ALDH2 RTRAF COL3A1 CTBP1 ACTC1 ATP6V1A USP5 CAMK2D CAPZA1 NUCLEOLIN H2AZ2 STOM GANAB FARSA USO1 SLC4A4 OTUB1 DDX39B RPL21 DDAH1 AKR1A1 RPS13 MAPT FH EIF2S3 CA2 DDX19A ATP2A2 ALDH1L1 RANBP1 HPCAL1 APOA1 C1QBP TRIM28 RPS5 OGDH RPL18 AARS1 PRDX2 AHCYL2 TPD52L2 H1-2 HADHA KTN1 GOT2 RRBP1 NME1-NME2 PGM1 HSD17B4 TMT1A STMN1 RPL30 MAP4 GNB2 KATNAL2 CAPZA2 GSTM1 APOD PARP1 PDAP1 PRDX1 SPCS2 CD81 PYGB RAP1B DYNLL2 HNRNPF RPS26 CTSD LDHB SET ANXA6 CS APEX1 GC PTMS ACTB APRT NCEH1 CDC42 TMSB4X NAMPT FLNC DDX17 CLIC1 NAP1L4 CNN3 ANP32A ACO2 PLP1 EPRS1 TBCB DPYSL4 TPM2 COL4A2 ANP32B EZR NES H1-5 AGFG1 A2M REEP5 ATP1B2 CNP ACADVL GAA PTGR1 RTN3 PGD DYNC1H1 TUBA1B FABP5 CAP1 PAFAH1B2 CNDP2 UBE2N HSPE1 SCP2 TPM1 GPI EEF1A1 RPS23 PDIA3 CLTCL1 NDUFS1 TTR SCRN1 TCP1 HSD17B10 GAPDH CTNNB1 SNCB RPN1 CAPN2 CEND1 HNRNPD PFKM CDC42EP4 VPS35 CRMP1 H1-10 SSBP1 P4HB CKMT1A ARF5 SRI LTA4H CBX3 RPL14 HMGA1 CYB5B MIF ATP6V0D1 MLEC RPL6 SH3BGRL SLC25A11 COPS6 SYNCRIP ITIH4 STIP1 ACAA2 DLST C5 DARS1 MAPK1 HMGN1 SERPINA3 ACAT1 RPS4X SEPTIN7 RBBP4 NARS1 NSF SKP1 RAC2 RPS27A FGB U2AF1L4 HSPA8 TUFM RAC1 ANXA5 EIF3H PARK7 UGP2 MYH10 RBMX MOG

Column: 11060_2025_5151_MOESM1_ESM.xlsx-S_Table_10-Unnamed_3
Genes (39): PPA1 RAB2A SUCLG1 CADM2 FBXO2 C9 CYB5B PPIF QKI ASS1 PSMC3 AHCYL1 CALD1 RTCB FLOT1 DYNC1LI2 ALDH6A1 ACP1 MGST1 DPYSL4 HPRT1 NDUFV2 LRPPRC DNM1L CRYAB GNG12 RAP2A PABPC1 LPP PHPT1 MGST3 DPP3 RTRAF OCIAD1 RANBP1 EEF1D PAFAH1B1 GSTM3 RPL7A

Column: 11060_2025_5151_MOESM1_ESM.xlsx-S_Table_10-Unnamed_5
Genes (59): CAMK2D CNTN1 CHI3L1 MAP1A VDAC2 LETM1 TNR SERPING1 MAPRE1 RBM39 CHMP2A C4BPA SERPINH1 SEPTIN5 NUCLEOLIN CD14 SLC3A2 COL1A1 NDUFA11 H3-3A COXFA4 MTURN PFN2 MYH14 LAP3 GLS SRI SLC25A1 A1BG ANXA7 PNP ACTN1 COTL1 SERPINB6 RPL23 EPB41L3 SEPTIN3 LGALSL HACD2 PFDN5 STXBP1 STX1B HLA-A CPNE3 DNAJB6 ATP6V1D CKMT1A DNM1 ALDH5A1 RPS11 NARS1 TAGLN3 RAC1 GNAO1 RPL21 SAR1A RPL9 DDOST GPD2

Column: 11060_2025_5151_MOESM1_ESM.xlsx-S_Table_10-Unnamed_7
Genes (72): ANXA11 SOD1 ECH1 SLC1A3 CDK4 TMSB4X PHGDH UBE2L3 SF3B1 RAB14 ACADVL KTN1 TKT RAB7A PRDX4 THY1 SEC14L2 TALDO1 PTPRZ1 COL4A1 LUM GNAS RAP1B ENPP6 RPL35A FGB SUB1 PSMA7 SUCLA2 TPPP RUVBL2 ATP6V0D1 OGDH RHOC SFXN1 TPM4 GAA EPRS1 ALDH4A1 NCEH1 TUFM APOE BCAN RPN2 RALY YKT6 SLC25A11 YWHAH SLC25A3 IDH3A CBX3 PFDN4 APEH PRKCSH CUTA RAB31 CYCS CCT7 IGLL5 FASN HYOU1 RALB SCP2 NAP1L1 ARHGDIA IMPA1 ARHGDIB RPS3A RRBP1 SH3GL2 MIF HINT1

Column: 11060_2025_5151_MOESM1_ESM.xlsx-S_Table_11-Unnamed_3
Genes (1078): GSTP1 RPS3 PRDX3 BCAP31 S100A8 APOD EEA1 HNRNPA3 VDAC1 FABP7 DLAT FHL1 DECR1 DAD1 CAPN1 GSTZ1 CHI3L1 MAP2 FH ATP1A1 SPTBN1 SEC31A CD99 SUMO2 S100A6 EIF4G1 NME1 EIF2S1 LRRC47 CLU MOGS ALDOC PGAM1 ACOT13 RPL18 TMED2 GSN TAGLN HSPA9 CCT8 OXSR1 RPL4 GSTM2 SYNGR1 AQP1 DYNC1I2 LGALS1 NONO ITIH2 COX6C AP2A1 ALDH5A1 LRPPRC MAPT CANX LMAN1 RPA1 APMAP PGM2L1 PTGES3 CLIC4 TPI1 CA3 TMEM109 PSMC4 MAP1B APOB UBE2V1 PA2G4 HNRNPC HSPA12A HNRNPM NT5E ANKFY1 SEC61G QKI IMPA1 GC HSPB1 ATP6V0D1 S100A4 WDR1 PCBP2 SAE1 LTA4H COX6B1 SRP9 PSMA6 SYNGR2 SERPING1 AGFG1 MTURN KHDRBS3 SYN1 ISOC1 ALDH4A1 NCEH1 CAPN2 DNAJA2 AP2S1 EPB41L3 HNRNPDL GPX1 ATP1A3 SEPTIN11 RPL28 AK1 COL6A2 RAB35 RTN1 TFG RBP1 HMGN2 SF3B2 RPS2 GATM PKM LGALSL PGM3 B2M RO60 RPL13 PRDX5 RPL27 SERPINB9 NDUFB3 CTSB PRKAR2A FGG PTMS SSR1 STXBP1 CA1 ABAT CFL2 UBQLN2 SERPINB1 PGRMC1 SEC14L2 HSPG2 ENOPH1 ZNF648 PPBP RPS23 LMNB2 CDC42 CAMK2D PRKCA RPS20 GNG12 SYN2 CCT5 FBXO2 STX1A DYNC1LI2 CALD1 NQO1 CKAP5 GCA SH3BGRL COL4A2 CRYAB XRCC6 CYCS STOM PSMD1 CDC37 OLA1 ANXA7 ATP6V1H SLC25A12 MBP HPX PGK1 CD47 FAU HNRNPU HMGN4 ALDH1L1 AFM ATP1B2 HP1BP3 ORM1 RBBP4 ANK1 COPG1 EFHD2 NDUFS1 SLC25A4 HNRNPL SNX3 DCLK1 LARS1 CS RAB6B RAB31 ATP5MK PURA HADHB HSD17B12 CAT ARHGDIB RNPEP LGALS3 CD9 MSN ARHGDIA HNRNPA2B1 ADH5 CNDP2 NUDC LANCL2 RAB23 PFDN5 RPL21 PCCB SLC4A4 C9 HADHA HSPA5 PACSIN1 DUSP3 HNRNPA0 MT-CO2 NSFL1C HSP90B1 REXO2 AARS1 ITIH4 NAXE RNH1 YWHAZ RAB18 ATP2B1 CYB5B SLC25A11 HSD17B10 VPS35 COMT ATP2B4 SERPINC1 AQP4 PALM PDHB CTTN SEPTIN6 PRDX2 MOG CORO1C LTF GNAO1 UBA1 CD44 PSMD3 CAMK2A EIF4E MTHFD1 RPL24 ALDH7A1 GNAI2 DPYSL4 ARHGAP1 KRAS PYGL TXN FLOT2 RPL30 SRSF1 C3 SARNP RAB2A DYNLRB1 DDAH1 PSMD14 PEPD TSG101 HNRNPF GSTO1 AP2A2 AHCYL2 RPL7 ALDOA HP IDH2 BLVRB ATP5ME HK1 CD59 COL1A1 HBA1 ACADVL MAP4 MT2A TPM1 TPT1 RARS1 SERPINH1 DYNLL2 AP2B1 PPP2R2A UQCRC2 RPL6 U2AF2 NAP1L4 GOT1 DPYSL2 FAHD1 PDAP1 CSTB PTGR1 ELAVL1 ATIC SLC3A2 PDIA4 SUCLA2 STMN2 CLTA RPL8 BASP1 S100A1 ACTN4 CPNE3 ERP29 SELENBP1 ARPC1A VAPB FDPS ATP5PB RUFY3 NDUFA2 C1QBP RPS14 GBE1 APOC3 KARS1 GNAS UBE2L3 RPL11 AHNAK LANCL1 SLC16A1 TXNL1 EFEMP1 ANP32E PSMA7 ERH ACTN1 DNM1L HAGH UFM1 TGFBI PAFAH1B2 ACAA2 TUBB NAPG NAMPT GYG1 SEC61B GLO1 GLTP CRYL1 ITPA IMMT SLC25A3 PLCD1 P4HB CBX3 MTPN MT3 COPB2 ETFA RDX CLTCL1 MDH1 FABP3 OGDH PSAT1 SLC25A1 GOT2 FKBP2 CLIP2 RPN2 RPL31 WDR11 SDHA RPS19 CCT4 PSMD2 TUFM SEPTIN3 EIF3J RANBP1 USP5 HSPD1 FGF1 PHGDH IGL ARL3 STIP1 STX1B ENO1 SFXN1 SRI COPA RAB7A SIRPA MYH10 STMN1 NCAM1 PRDX1 NNT NACA HPCAL1 WARS1 AIFM1 MAT2A ATP5F1D NHERF1 GAPDH ZYX MARCKSL1 TMEM205 DSTN MPO GLRX PLS3 SOD2 RPL29 SNRPD2 ARPC1B HINT1 EZR MIF TIMM9 ALDH2 PAICS TUBB4B RPL32 EMILIN1 ENO2 GPS1 PPP2CA MYH9 CNN3 CAV1 LAMTOR2 PTMA NID2 S100B NUTF2 HLA-A UQCRB HBA2 DPYSL3 TXNRD1 ITIH1 RPS18 FARSA G3BP1 VIM MGST3 PDIA6 FKBP4 PFKL LAP3 ANXA6 HNRNPH1 INA VDAC2 SLC1A2 ATOX1 MAP1A GFAP GLUL F13A1 UCHL1 NDUFV2 PLG GRHPR ERO1A BCAN CAPZA2 PLIN3 HNMT WASL RPL18A GSS CTSG RRBP1 FARSB APRT CKB ADD1 EWSR1 MATR3 YWHAG RPLP0 AHCYL1 FN1 GLUD1 LPP DNM1 HNRNPH3 PGM1 RCN1 TLN1 CSRP1 LMAN2 EEF2 BIN1 S100A16 PON1 HDGF GPD1L H1-4 SERPINA3 BGN NDUFS3 MAPK1 RPL34 RTRAF DBI SEPTIN7 DDX17 SNCB F2 ASS1 SACM1L RTCB PRKDC YKT6 PHB2 COL6A3 CAST PDIA3 CAP1 MGST1 SRSF5 TNC RPL22 PFN2 ALCAM HSD17B4 LRP1 GATD3 PLP1 PGD SNCA STRAP ATP5F1B CLIC1 HYOU1 TIMM13 SEPTIN9 RPLP2 SEPTIN8 RALA CHMP4B RPL23 HSP90AB1 VPS29 TRMT2A NNMT PTBP1 APEH ALDH1A1 PSMC3 PFN1 TRIM28 GALK1 ITGB1 CEND1 DDAH2 FLNA ARF4 PDCD6IP PRDX6 HLA-B FASN DLST ACTR2 ILF2 CTSD PAFAH1B1 GAP43 VSNL1 NUCKS1 PTPRZ1 HNRNPA1 CAND1 NEFH IQGAP1 MANF TPD52L2 PYGB ARF6 GBP1 CUTA COTL1 LRPAP1 CCDC124 ADD3 LDHA TUBB3 NAPA CCT3 APOA4 CNTN1 CST3 HMGA1 KPNB1 NARS1 ASPH SPTAN1 RPS25 AK3 GDI2 PSMD11 UGGT1 PHB1 MVP AKR7A2 HBB RUVBL2 RALB GSPT1 ATP5F1C EIF4H RPL38 RPL27A CD14 ANK2 HNRNPR DNM2 HACD3 SOD1 LUM ATP1A2 IMPDH2 XRCC5 GLS CRKL AGT DARS1 TPM3 SEC23A VAT1 H1-0 NDRG1 PDHA1 CD81 CBR1 ATP5PF ATP1B1 NDUFS4 ERP44 SERPINA1 AHCY RAN PRXL2A PACSIN2 YWHAB A1BG ATP6V1D SNRPE PGLS CA2 PHPT1 LCP1 ENPP6 COX8A NDUFA11 ACTR3 YWHAQ TNR CORO1A ATP6V1A PSMC2 CCT2 OXCT1 PODXL RHEB GNG7 S100A12 C5 RPL19 QDPR DCN APOA1 CRIP2 THY1 NDUFV1 ECH1 RAB14 PAK2 SLC25A6 S100A13 PRDX4 COX5A RPS6 EIF4A1 RSU1 MXRA7 PSME2 ALOX5AP ABHD10 UGP2 PFDN4 DNAJB11 TMED10 KNG1 VCL GPNMB VAPA LAMTOR1 TGM2 ANXA4 TWF2 SUB1 GNG2 SYNCRIP CORO1B CNP SLC4A1 DCTN2 DPYSL5 MAPRE1 APOC1 HSPA4 TPM4 RAB1A ALDH6A1 HIP1 RPSA H1-3 IPO7 MDH2 PSMA1 HBD ADPRS NAP1L1 TYMP AKAP12 FABP5 CHMP2A IGLL5 YBX1 PLP2 NDUFB11 CRYZ RPL10A ALYREF TUBA4A CRK EPHX1 SNRPA NSF TALDO1 ILF3 PRNP CCT7 CRMP1 ARPC2 MYH14 COL1A2 TXNDC5 COX7A2 LETM1 SRSF7 HSP90AA1 RPS13 EPB41L2 TMPO SRP14 SEPTIN5 AKR1A1 IVD RAC1 CAPS FLOT1 DYNC1H1 AK2 CDC42EP4 CTNNB1 CLTC COPZ1 PPP2R1A APOA2 ENSA CKAP4 H1-5 RPL12 TMX1 EEF1D CFH RPS5 FGB RAB5C FGA RPL3 GAA COL4A1 COX4I1 MARCKS SSB LSAMP RAB1B PCMT1 GANAB PTRHD1 ATP6V1B2 COX7C FIS1 PCBP1 YARS1 GPM6A SF3B1 RIDA IPO5 ANXA5 COPS6 ANXA3 DDOST ASRGL1 BLVRA ARPC3 ATP5MG KIF5B PSMB6 CSRP2 HIBADH ERLIN2 ANXA11 CAPG ACLY RUVBL1 DYNLL1 UQCR10 YWHAE TUBB2A VCAN SFPQ S100A11 VTN PSMC1 CALU HBE1 RPLP1 UQCRC1 A2M AP2M1 BZW1 AHSA1 EPRS1 CCDC90B HACD2 CISD1 KATNAL2 LAMP1 TUBB2B ANXA1 TAGLN2 RALY MAPK3 ANP32A DPP3 PSMC6 RAB8B ACP1 LASP1 MYL6 S100A9 FSCN1 GNB1 PSMA5 TRIM33 TF AZGP1 PNP GPI RPS4X H2AX RPL35A KTN1 TTR AK4 SND1 APOE KHSRP FKBP5 HNRNPD SBDS CHMP1A ACO2 PPIF RPL14 IDH1 PARP1 DHX9 TOMM20 CAPNS1 SURF4 SSBP1 PRKCSH DLD CAPZB LMNA GNB2 PLPP3 HEPACAM ATP5PD REEP5 LMNB1 NASP SERBP1 DNAJA1 RPL5 SH3BGRL3 RTN3 PICALM TMT1A CHCHD3 COL6A1 NDRG2 RPS9 GET3 BDH2 SEC22B CYB5R3 RPS17 TPPP TUBB4A MACROH2A1 TAGLN3 NEFL GSTM3 RPN1 FLNB NUCLEOLIN SHMT2 C1QC BANF1 PSAP PARK7 COL3A1 PGM2 UBA6 SCP2 LDHB YWHAH RAD23B CALR POSTN HMGN1 ALAD HSPE1 HSPA8 S100A10 AFG3L2 CFB PAFAH1B3 PEA15 CCT6A NPM1 EIF3H TCP1 HMGB2 APEX1 DBNL VDAC3 GSTK1 ATP5F1A ANXA2 RBMX PFKM TOMM70 TBCB ATP5PO SKP1 COX5B RPS8 SERPIND1 CADM2 ATP6V1E1 PPIB SCARB2 G6PD RPL7A TKT PPP5C IQGAP2 PPA2 MLEC RPS3A OCIAD1 RHOC PSME1 CRABP1 SERPINB6 EEF1G GPD2 HPRT1 AGRN ETFB H1-10 RPL23A SUCLG1 CMBL CIRBP CYRIB DENR CDS2 ARPC5 CP RACK1 GLOD4 TBCA GDI1 FBN1 MAOB ESD H1-2 SPCS2 ELOB PFKP RBM39 PSMB7 RTN4 USO1 NEFM H4C1 ACTR1A RPS7 SERPINF1 RPS16 ARF5 RAB10 AKR1B1 AHSG FLNC VCP CFL1 PLEC SLC1A3 ALDH9A1 SIRT2 RPS11 COXFA4 SNCG SLC25A28 ATP2A2 C4BPA HNRNPK SLC25A5 NES LAMC1 PPIA CLTB BSG LUC7L2 FKBP3 OTUB1 PEBP1 ACAT1 SCRN1 COPS4 HADH CAPZA1 TPPP3 SFN LGALS3BP COPB1 HM13 RPL9 ATP6V1C1 IDH3A RPL35 NPEPPS

Column: 11060_2025_5151_MOESM1_ESM.xlsx-S_Table_12-S_Table_12_Summary_of_protein_group_collapsing_to_unique_gene_symbols_for_WHO_Grade_4_IDH-WT
Genes (1412): TUBA4A FBXO2 KDELR2 AKR1B1 CDK17 PTGES3 IPO5 S100A8 SLC25A3 GLRX PNP STXBP1 SERPIND1 WASL SLC9B2 GSTM4 YWHAG RPL22 LCP1 SH3GLB1 COL6A2 RPN1 ASS1 SLC25A28 PPIAL4D YBX1 CHCHD3 SIRT2 GSN GNG7 CRMP1 RALB ACTG1 ANP32B GMFB SERPINA3 IDH3A PODXL HSD17B4 TMT1A SFN FKBP1A COL11A1 AKR7L RPS4Y2 SEC61A1 TKT H2BC17 HACD3 ATP6V1H UBE2NL INA AQP4 RBMXL2 HADHB PSMD14 COL3A1 EIF5A PSME2 SSBP1 RPS13 SNCG GCA NDUFB11 PYGL SNCA ERLIN2 UQCRB PPP2CA RUVBL2 GLTP MAT2A DLD PSMD1 SUCLA2 SURF4 PDIA3 SPP1 SCRN1 RAB35 PFKP DDX19A CYB5B PSMC1 SKP1 RNPEP FN1 ANK1 NDUFB3 HSD17B12 TOMM20 HSPE1 DYNC1H1 ACTN2 RPL32 MVP RTCB PTBP3 EIF3H DDTL MAPRE1 HP CANX FIS1 TBCA HKDC1 RPS6 MGST3 SERPINA2 HNRNPA3 APOC1 LANCL2 PPP2CB ABAT ATP4A ATOX1 SNRPE VAPB SEPTIN11 MDH1 EWSR1 NQO1 RPL11 FABP7 KHDRBS1 NUCKS1 RPS23 TSG101 SNCB CAPN2 AP2A2 HLA-B PABPC4 LARS1 ATP6V0D1 NAMPT PSAP SRSF3 GNAS RBBP4 SLC25A11 APEH CALU H2BC3 PRDX6 DDX39A ALDH5A1 NARS1 PSMB7 LDHA NAXE ATIC ATP1B2 ARF5 VPS29 LMNA CCT5 C1QBP SAE1 HPCAL1 PRKACB UQCRHL EPB41L3 CFL1 SSB LDHC LAMTOR2 CTNNA1 SEPTIN8 VIM SERPINH1 MAPT H2AX CRABP1 S100A12 SUB1 ANXA7 PGAM2 GLUD2 SLC4A1 FGB PEDS1-UBE2V1 PZP CYCS COL4A1 NASP HNRNPA1L2 TAF15 RPS19 COX5B DPYSL5 UBQLN2 S100A13 PPP2R1A ACTR1B CTNNA2 CAND1 ELOB C11orf58 CD99 UBB TUBB4B RAB8B HEPACAM MT2A CD47 COPA CTSG H3-5 CFL2 PDHB RPLP1 GPNMB GOT1 PSMA5 GNAI3 CUTA HSP90B1 RAB18 PTPA CMBL LRPAP1 SERBP1 HSPA12A F13A1 GAPDH DNM2 HPX CNTN1 SLC25A31 EPB41L2 ACLY H2AZ2 COL6A3 ATP5F1D CD14 PPIA GSTM2 NUTF2 RPL4 XRCC5 AP2S1 GNAT2 CCT8 RPA1 CDC42EP4 EPHX1 COL4A2 AFG3L2 RPS3 COX6C AHSA1 RHOG GOT2 ARPC1B ATP6V1D SUMO4 FKBP3 DCN RAB3C PARK7 HYOU1 COPB1 COX4I1 XRCC6 CDK15 SCP2 TUBA8 SYT2 MYH14 DDX5 AARS1 PPP1CB HLA-C ATP5F1A CTSD HSPA2 CCT3 HACD2 AHSG TBCB RTN3 ADPRS SERPINC1 RBP1 TXNRD1 PRPH H2AC21 AK4 PCBP4 ATP1A2 RANBP6 GLUD1 PAFAH1B3 CTBP1 SLC1A3 SF3B1 HDGF BIN1 TPT1 CAST GSTP1 SEPTIN3 EHD3 CAPN1 FDPS DYNC1LI2 SEC61A2 TAGLN CNP ACTA1 CKAP5 SPTB SELENBP1 PYGM H2AC11 COX6B1 NID2 ELAVL1 TFG CLTCL1 PYGB EZR BCAN ATP1B1 GPX1 SEC61G CLTA PGM2 PARP1 RAP2C RBMXL3 RPL23 GSTO1 KPNA4 ATP1A3 ITGB1 EIF5AL1 CDK1 CTSB U2AF1L4 PLG ARPC1A KRT84 PRDX4 ANXA4 ADD3 CA3 LRP1 APOD CALM2 SACM1L SPTAN1 HSPA9 UCHL1 RHOJ SEC31A HNRNPM H2AC7 H2BC18 POTEE EEF1D A1BG GFAP LRRC47 ALDOA HNRNPH1 PHGDH H2BC12 TPPP SFXN1 EIF5A2 APOA1 HNRNPCL4 TMSB10 GNG2 C4A GNB1 HSP90AA1 NEFH ACTB U2AF1 MOG RPL24 RPS8 PA2G4 GNAT1 TAGLN2 CAPZA2 S100B MTHFD1 JCHAIN MYL12A SRSF7 CYFIP2 TMEM205 FABP5 CAMK2D EHD2 CRK SYNGR2 APOB SERPINB1 BANF1 A2M CISD1 RUVBL1 GLOD4 KATNAL2 WDR11 SLC25A22 TGFBI OCIAD1 CAPG PFDN4 COX5A YWHAZ SEC61B CDK16 ATP6V1G1 PFDN5 KARS1 CORO1C ALDH6A1 AP1B1 RO60 SYN2 TUBB6 CBR1 PDHA1 PGAM1 OXCT1 RPL38 PGM2L1 RPL5 AP2A1 RPS9 DPYSL3 RPL26 HNRNPH3 COPZ1 RPLP2 PON1 RPS18 TOMM70 UBE2N ERH RAB39A TMSB4X CDK3 RPL28 NUDC IMMT UBC KHDRBS3 PRDX5 STMN2 H2BC1 CRYL1 GAP43 MGST1 RPS16 LMNB2 LMAN2 LAMC1 CSTB EEF2 ATP5PO GATM RPS2 MBP SLC25A1 CTBP2 IGLL5 HNRNPK H3-3B SERPINB6 ARPC2 ALYREF MAOB SSR1 CBX3 QKI AGT ERLIN1 DLAT ANXA1 BDH2 LMAN1 AGFG1 PACSIN2 ACP1 H4C1 EIF1AY CDK18 PPP2R2A SETSIP PPIB ACTR2 RBM39 UGP2 UBA6 BSG TUBB3 RPL21 RSU1 PLP1 PRKCSH RPL18 PDIA6 COL1A2 HNRNPC CHMP1A CCT7 RAB1B GSTM1 GATD3 PICALM CAV1 RPL3 SLC25A5 CHI3L1 TNPO1 VAMP3 NPTN MYL6B COPB2 FKBP4 MAPRE3 ATP2A1 CCT2 H2BC13 MT1H WDR1 SND1 POSTN HSPE1-MOB4 PHB2 VCP ACTN1 GBP1 U2AF2 UBE2V2 PPIAL4E DNM3 SYT1 ATP5F1B COL1A1 ANP32E TALDO1 TUBB AK1 GBP3 PDCD6IP HNRNPCL2 H3-3A CLU AKR7A2 GALK1 ETFA RARS1 NCEH1 RAB22A NUCLEOLIN RPL34 LAMTOR1 FARSB DAD1 H2BC14 CTNNB1 ENO1 ANXA5 HNRNPD CDK6 EEF1E1 ACAA2 H2BC11 ADH5 CNN3 LMNB1 SIRPA MOGS MYH11 SUCLG1 ALDH1L1 RAB6A ARHGDIA ORM2 ISOC1 CAMK2A RPL7A CAPZA1 CLIC1 TPM3 THY1 VTN RPL31 TCP1 TUBA1B SERPINF1 MANF RAB7A COTL1 ARPC3 ATP1A4 HSPA1A GPD1L TPM2 PSMC6 MAP1B GET3 C5 DHX9 SEPTIN7 PSMA1 CEND1 RAC2 NHERF1 RAB5B CCT4 RPL27 H2AC4 CDK4 RAB5C OLA1 GNAT3 HNRNPA0 S100A9 ATP6V1E2 RPL10A CRIP2 DECR1 SPCS2 SLC25A18 AKR1A1 ARL3 SRSF5 PSMC2 DNM1 SCARB2 NEFL SIRPB1 HMGB1 ARF3 HNRNPCL3 H2AC20 TUBB4A RPL7 ENOPH1 HBG2 EIF4G1 H1-0 HMGB2 AFM ATP6V1E1 SNRPA ARPC4-TTLL3 APOA2 FBN1 CKAP4 RPN2 SEPTIN6 LANCL1 NNMT COL5A1 PGM3 TRIM28 HBD ILF2 NEFM CD9 RPS4X ATP5MC1 CRKL ANP32A NDUFV1 PTGR1 H2AC25 CRYAB PLP2 GSTK1 GDI2 GNAQ AK3 CSRP2 PTBP1 SLC1A2 IQGAP2 C9 CKMT1B GSTM3 RPL35A RAB11B FLOT1 PACSIN1 ACOT13 PABPC1L RAB31 PEBP1 ZYX DDX39B NPEPPS MATR3 VDAC3 VAT1 ARHGAP1 PEA15 RAB23 TMED10 CLTC NNT TXNDC5 ARF4 RPS26 PDAP1 HNRNPCL1 CALML3 EIF4E TPM1 DNM1L HSD17B10 KTN1 DDOST NT5E RPL23A RAC1 PAFAH1B1 NDUFS1 ADD1 TXNL1 RPLP0 GNAL EEF1A1 DUSP3 CKB ACTN3 ANXA11 SLC25A12 G3BP1 YBX2 NDUFS3 DPYSL4 CST3 C1QC GBE1 KRAS EIF2S1 PSMD3 G6PD RPS27A PGLS FLNB CNN2 ATP5PD BGN PCCB ALDH7A1 MACF1 NACA TGM2 KDELR1 RPL18A PRXL2A CNDP2 KNG1 SOD2 ASPH RAB3D SAR1A VAPA REXO2 TNC EEF1A2 PLS3 CALM1 IGL YKT6 RAP2A GSTM5 NAPG DENR H2BC5 LASP1 CAT ANXA6 AK5 S100A6 FGF1 SPECC1L APOC3 SEC14L2 MSN SLC25A6 SERPING1 KPNA3 FIGNL1 GNB3 MARCKS MAPK1 RPS3A HADH MAOA ACTR1A LGALSL DBI CDC42 ARHGDIB NDUFA2 TNPO2 UQCRC2 TYMP ACO2 LETM1 ALDH4A1 SNX3 SYNCRIP PABPC1 LGALS1 SARNP FUS RPS25 COL6A1 ALDH1A1 APRT NTM RAB11A RAB14 LUM SLC4A4 HBA1 USP5 RANBP1 SH3BGRL ITIH1 WARS1 APOA4 MYH9 UBA1 DARS1 HMGN2 AHCYL2 HSPB1 ACAT1 RAB8A CALR SEC23A CDK12 RPL17-C18orf32 NPM1 RAB5A IQGAP1 RAB3B AFG2A SYNGR1 DYNLRB1 HSPG2 USO1 NME1-NME2 RPL29 TMEM109 HPRT1 BLVRA FKBP5 H2BC21 PKLR DSTN DDT SERPINB9 B2M CLIP2 SH3BGRL3 PEPD DLST GPS1 YWHAQ ALAD STIP1 RAB3A MYL12B CD44 ATP2A2 PAK2 YWHAB DBNL GNAI1 LGALS3BP DDAH2 PSMB6 MT1A PPP3CA TWF2 UQCRFS1 CALM3 RPL26L1 F2 FHL1 TPPP3 RAB1A ENO3 EPRS1 ATP5PF GPM6A GNAI2 PLCD1 DNAJA1 CLIC4 CP SUMO3 S100A16 RPS17 VAMP2 ORM1 TIMM9 RAB2B RTN1 STX1A ATP2B2 SFPQ H2BC15 PFKM PFN2 TUBB2A TUBB2B RPSA ATP2B4 RHEB HAGH IMPA1 RPL35 PCBP2 SRP14 GAA IVD RPS14 FSCN1 ARF6 MAPK3 MACROH2A1 GSPT1 OGDH RAN GANAB RAP2B RAB15 SF3B2 CORO1B CCT6B TAGLN3 MAP1A VCL KPNB1 IDH1 SH3GL2 PCBP3 FASN TXN RTN4 GC SPTBN1 SAR1B APEX1 CPNE3 ERO1A H2AZ1 RDX RPL27A TUBA3E ETFB HMGN1 PRMT8 IDH2 BCAP31 ATP5PB TUBA1A HNRNPH2 HNRNPA2B1 VPS35 UFM1 HBA2 NONO CDC37 ENSA AGRN ALOX5AP COXFA4 EIF3J HPCAL4 PGAM4 ATP5MC2 FKBP2 AZGP1 EFHD2 ALDH2 CALD1 FGG SYN1 H2AC6 COPG1 OXSR1 FGA ACTA2 S100A1 GPI CFB DYNC1I2 HPR GLS RNH1 UQCR10 DCTN2 HNRNPA1 UBE2V1 NEDD8-MDP1 DDX19B MAP2 GSS CLTB H2AC14 HNRNPF AHCYL1 S100A11 PRDX3 RALY RACK1 PPP3CB HNRNPR ALDOB SOD1 AIFM1 CRYZ NDUFA11 ITIH2 COX7C GNA11 EFEMP1 GNG12 PRDX1 APMAP HBG1 RPS7 PALM DDAH1 GNAO1 MYL6 DPYSL2 H2AJ UBA52 COMT POTEF PTMS MLEC IMPDH2 NDUFV2 EIF2S3B ENPP6 VPS4A HIP1 MT1X H2BC12L DPP3 HSPA1B MTPN EPB41 ANXA2 CIRBP S100A4 NDRG2 RPL30 CDK13 UGGT1 EEF1G ATP2B1 RIDA SBDS RPS11 CAPS NEDD8 LAMP1 SRP9 PSMC4 HSPA4 KHSRP ATP6V1C1 SHMT2 HSPA8 SUMO2 C4B CDK2 SERPINA1 PABPC3 RAD23B SDHA VDAC2 ATP2B3 ARF1 HBB STX1B RPL13 EIF2S3 RPL12 MT-CO2 CAP1 PSMC3 ABHD10 UQCRC1 HNRNPDL SPTBN2 EMILIN1 APOE LTA4H NES ZNF648 UQCRH CD81 ERP29 GYG1 RPL14 LDHB LSAMP LRPPRC EIF1AX GRHPR HSP90AB1 FAHD1 PLEC TRIM33 CAPNS1 C4BPA HBE1 CS KHDRBS2 HNRNPU MTURN RAB6C DDX17 NSFL1C MYH10 H2AC12 AP2B1 AK2 HNMT HM13 CORO1A CKM TPD52L2 CFH TMX1 IPO7 SRI ACTBL2 MIF YWHAH CCT6A YARS1 PTMA RHOA PRKACA RPL19 RTRAF RPL17 CSRP1 HNRNPL TPI1 ATP5MG PSMA7 HSPD1 OPCML PAICS STRAP H1-3 HK1 DNAJB11 ERP44 MDH2 ALDH9A1 NDUFS4 S100A10 DEFA1 PRKDC GLO1 SYN3 SLC1A6 OTUB1 NCAM1 ITPA SEPTIN9 CYB5R3 CTTN RPL9 PGRMC1 ATP6V1A FAU SRSF1 GDI1 PURA RAB2A ATP12A CDK5 NAP1L1 ATP6V1B2 CHMP4B SEC22B PLIN3 PGM1 ALCAM LGALS3 ECH1 FLNA DEFA3 SNRPD2 GSTZ1 FLOT2 HSPA6 HIBADH GPD2 TLN2 PSMD11 EIF4H TTR AQP1 RRBP1 H1-4 CHMP2A NSF TF H1-2 RPS20 ATP1A1 COPS6 PKIB BASP1 AKAP12 C3 PPA2 PRMT1 PRKCA PLPP3 REEP5 RAD23A SEPTIN5 ARPC5 MT1G DNAJB6 RAC3 LAP3 COX7A2 EPPK1 BLVRB ANK2 SLC3A2 PHPT1 TNR ITIH4 HNRNPUL2 TPM4 ANKFY1 FABP3 GLUL CDK9 RPL13A RPS27 RPS27L PTPRZ1 TIMM13 VDAC1 PPP1CC DYNLRB2 RPS5 RCN1 MT3 HADHA ARPC4 HLA-A AHCY VSNL1 CD59 ACTC1 SH3GLB2 ENO2 PAFAH1B2 TUFM PSAT1 PDIA4 PCMT1 PSMC5 FH RHOC ATP2A3 PPBP SLC25A4 P4HB HSPA5 UBE2L3 DYNLL2 ILF3 NDRG1 ATP5ME PPIF GNB2 RHOQ H2BC9 FARSA PGK1 EHD1 CBR3 RAB6B H2AC18 PGD NAP1L4 ATP5MC3 CYRIB PHB1 PPIAL4C HMGA1 AP2M1 RBMX KIF5B ANXA3 PPP5C PTRHD1 YBX3 LPP DCLK1 ACTR3 LUC7L2 PSME1 SET H1-10 YWHAE MXRA7 H1-5 CCDC124 CADM2 RALA TLN1 PPP1CA RAP1A HINT1 PGK2 PFN1 DES CDK14 STOM ASRGL1 CA2 RAP1B EFTUD2 GMFG ACTG2 PFKL EEA1 PRDX2 CCDC90B DYNLL1 ATP5F1C FLNC PKM COX8A TUBB8 SLC16A1 RPS4Y1 HP1BP3 STMN1 TARDBP TUBAL3 CKMT1A NME2 HMGN4 ST13 ATP5MK TMPO ATP6V1G2 SEPTIN14 ALDOC CAPZB PRKAR2A EIF4A1 PSMA6 MPO H1-6 CYFIP1 ACADVL NME1 MARCKSL1 COPS4 RAB10 LTF DNAJA2 VCAN H2AC1 RPL8 PSMD2 RPL6 PSMA8 SH3GL1 TRMT2A PCBP1 BZW1 ACTN4 MAP4 AHNAK NAPA PPIAL4A QDPR ESD TMED2 RUFY3 RBMXL1 PRNP EPB41L1 CA1 CDS2

Column: 11060_2025_5151_MOESM1_ESM.xlsx-S_Table_13-Unnamed_3
Genes (1080): ARF4 UFM1 HSPG2 GBP1 NAP1L4 MLEC SH3BGRL G6PD NAPA RPS2 PLCD1 VAPB APOA1 LTA4H MDH1 H1-2 YWHAB S100B CYRIB ANK2 RAB10 EFHD2 SLC1A2 IQGAP2 SOD2 MDH2 FKBP4 DECR1 DYNC1H1 PSMD14 TUBA4A DDAH1 APOD LMAN2 LTF ACLY HMGB2 PFDN4 BCAP31 STXBP1 SSB CLTC RTN1 FLNB MTHFD1 LRP1 SERPINB6 AFG3L2 PFN1 CS CD81 TCP1 SBDS CIRBP DLD ACTN1 DARS1 PSMA5 APOC3 PSMC1 HP MAPRE1 VCAN COPG1 MOGS TYMP PRNP RALY SLC25A5 SHMT2 HSPA9 HSPA8 RDX TXNL1 PSMD1 SNCA HLA-B LGALS3BP CD99 PSMD3 SPTBN1 HIBADH RPL23A SRI HNRNPDL GPNMB UBA1 KARS1 TPM3 MSN SIRT2 A1BG GPI ARHGAP1 COX8A VPS29 RNPEP C1QBP GSTP1 HPX GSTM3 ATP1B1 SURF4 GAPDH RHOC IQGAP1 RPL28 CCT3 HPCAL1 PCBP2 PRDX6 RPL7 DYNLL2 RRBP1 TF GLRX PTGR1 ACP1 HNRNPA2B1 RPL32 LMNA MT-CO2 S100A11 SEC22B ABAT SYNCRIP COMT ARHGDIA DNAJA2 COPS4 ANXA6 SLC25A3 GSN PDCD6IP COL6A1 CLIC4 RPL30 APOC1 DYNC1LI2 SYN1 CHMP2A NAXE PNP NSFL1C HNRNPA0 ALDH4A1 BZW1 NONO TOMM70 ITIH4 TPD52L2 ATP5MG DNM1 GPS1 ATP5PF LAP3 RAB6B DDAH2 KNG1 HBB PARP1 SRSF5 DPYSL2 H1-10 CLTB CNP SEPTIN8 ENO1 CAPN2 DPYSL4 ARPC1B WDR1 TPPP CAPG SNRPE SFN SUB1 RBP1 PLG ITGB1 COX5A TUBB2A SERPING1 SERPINH1 PDIA3 CKAP5 GNG2 SIRPA HMGN2 SERPINA3 SEPTIN3 APOE YWHAZ LANCL2 NDUFB3 DPYSL3 ARL3 PRKCSH OGDH EIF4H COPB2 MATR3 H1-4 RTN4 CAPNS1 DLAT PRDX3 ALOX5AP PAFAH1B1 F2 AP2M1 XRCC6 CDC42EP4 NME1 GOT1 UQCRC1 PHGDH PSMC3 OCIAD1 NAP1L1 H2AX HPRT1 CALU DENR HIP1 S100A1 SUMO2 CAT G3BP1 RANBP1 CNTN1 CCT2 YBX1 UCHL1 ACAA2 S100A16 MAP1B TLN1 TUBB3 AGFG1 PRKAR2A MVP CA3 GDI1 TAGLN3 CAMK2A FH IDH2 WDR11 SRSF7 AHCYL2 HINT1 ETFA TMEM109 PSMA6 MAPK3 RPL21 RAB5C TMED2 PPA1 PTBP1 RAD23B RPL27A CTSB MAT2A PTMS COX5B LRPAP1 PSMD11 MYL6 PGK1 PSMA1 EEF2 DDX17 ADPRS RAB1B GSTO1 LMNB2 PTPRZ1 EEF1G PEBP1 BLVRA PRKCA SEC61B VAT1 RPN1 PYGB GANAB CCT8 APEX1 RPLP0 RHEB GAA RPL8 NDUFB11 CALD1 CYB5R3 NDUFA11 HSPB1 SEPTIN5 LETM1 NACA FAHD1 COX6C ENOPH1 RPL34 VAPA CAPZA2 ARPC2 ETFB HBE1 SLC25A12 STX1A COL4A1 PSMA7 DBNL NDUFA2 LRPPRC ATP2A2 CNN3 EIF3J HNRNPH3 CST3 BANF1 RAB7A ATP5F1C LRRC47 EIF4A1 PHPT1 DNM2 SLC25A6 RAB1A AHSG SERPINB9 PTGES3 TBCA AP2B1 GLO1 ATP5PB NID2 CRKL MT3 AQP1 TXNRD1 OTUB1 ADD3 RO60 FLNC PTMA FBN1 TTR RPL29 KTN1 SOD1 LGALSL GATD3 DYNLRB1 PPP2R1A MAP1A GCA GPM6A ALDH1A1 GOT2 NEFM RTN3 LUM PGM2 AQP4 HSD17B12 ATIC CHI3L1 TXN ANXA3 SACM1L ARF5 HSD17B10 B2M DYNC1I2 SDHA TMT1A TUFM BASP1 HNRNPD CD14 CDC42 NT5E STMN1 SEC31A UGGT1 SEC14L2 CTTN HNRNPR LASP1 GLS OXCT1 ERLIN2 ALDH1L1 HSP90AA1 RPL18 CAPN1 HNRNPH1 ISOC1 RPL11 C9 FIS1 PSMD2 C3 NUCLEOLIN DLST S100A9 CAST FABP7 RPL27 NAMPT SCP2 CFB BGN NUCKS1 CDS2 TOMM20 PAICS RPS3 RPL3 ALDH7A1 EWSR1 CAPZA1 MBP GNAO1 PCCB HM13 KRAS XRCC5 MOG ANKFY1 DNM1L CSTB COPZ1 PPA2 RNH1 ATP5PO COL6A2 AKR7A2 KPNB1 UBA6 VCP HBA2 CYB5B ALDOC CCDC90B ANXA11 ELAVL1 TAGLN AKR1B1 SERPINA1 SYN2 ATP1A1 AK3 MPO RPSA ANXA5 RPS14 CFL1 ORM1 HNRNPU EPB41L3 H4C1 IDH1 UBE2V1 FSCN1 SPTAN1 YWHAE PICALM F13A1 NQO1 H1-5 PLS3 PGD SLC3A2 COX7C SLC25A28 S100A12 TPM1 TIMM9 IVD VDAC3 NCAM1 MYH10 C4BPA FABP5 MAPK1 TWF2 TGM2 RPL6 FHL1 ARPC1A CLIC1 VSNL1 ASRGL1 SLC25A4 LGALS3 ATP1A3 VTN NARS1 ANP32A NPEPPS CCT6A BLVRB HNMT HACD2 HK1 RPL18A SLC4A4 TNC RAB18 CBX3 CRMP1 SCARB2 HSPD1 RARS1 CTSG SERPIND1 CA1 SRP14 HMGN1 CDC37 ACAT1 COL3A1 PODXL ATP6V1C1 GDI2 GSTK1 RPA1 PYGL RPL12 SNRPA REXO2 NUTF2 RTRAF RPL10A SUCLA2 NDUFS1 HBD ACTR1A LPP NDRG2 KHSRP CD47 MT2A FGB TGFBI PRDX2 UQCRC2 RPL38 YKT6 SELENBP1 TALDO1 REEP5 CAMK2D SSR1 RAN RUVBL1 TUBB LMNB1 ARF6 FN1 DUSP3 RBBP4 ECH1 PCBP1 PGRMC1 RAC1 S100A10 APOA4 ADD1 ACADVL PDIA4 VIM HSD17B4 MTPN IPO5 ACTN4 IMMT RPS5 COL6A3 AKAP12 GLTP ANXA1 YWHAH MAP2 SYNGR1 YWHAG DPP3 RPS20 PHB2 ILF2 HAGH GC ATP1A2 ATP6V1A TMX1 S100A8 AGRN GNB1 RALA ERO1A TRIM28 PFKL ATP5F1A EPRS1 ENSA EIF4E GNAS MTURN MARCKS PLEC PPIF NDRG1 GET3 HNRNPM RPN2 CORO1B ITIH1 ATP5PD AFM YARS1 RPL4 DAD1 H1-3 PFDN5 CRYAB NEFH RPLP2 RPS3A FDPS APOB HACD3 SEPTIN11 COX4I1 EMILIN1 SARNP ERP29 HEBP1 DBI ELOB CLTA PLIN3 ENPP6 COTL1 RPL7A ATP5ME CSRP2 OLA1 GPD2 NDUFV2 PSAP NAPG CALR DPYSL5 PACSIN1 PAFAH1B3 ARPC5 ITIH2 ESD S100A4 SLC16A1 NES MXRA7 ALYREF INA AARS1 EIF4G1 RPS18 CLU A2M PCMT1 AIFM1 HADH HNRNPA3 STMN2 LCP1 AK2 GATM GALK1 PGAM1 ALDH9A1 MAPT TNR PSME1 FABP3 BSG LSAMP HEPACAM RCN1 MARCKSL1 APRT SF3B1 ADH5 HP1BP3 CLIP2 COX6B1 FARSA LARS1 CNDP2 GSTM2 ALDH6A1 PGM1 CUTA SFPQ CAP1 PACSIN2 H1-0 GLOD4 LAMC1 PGM2L1 RSU1 CRYL1 STRAP COPB1 RUVBL2 DCLK1 RPS11 EEA1 SNCG CPNE3 ALCAM VDAC1 HNRNPL LAMTOR2 RPS8 TIMM13 HSPA4 TSG101 AP2A1 PGM3 ATP5F1D BCAN CISD1 GFAP CP CKB RAB31 HSPA5 RAB2A DNAJA1 COXFA4 GNAI2 U2AF2 SNCB AP2A2 RPL35 SPCS2 CAPZB PEA15 EFEMP1 MIF YWHAQ TMPO SYNGR2 UGP2 CAPS FASN EIF3H CORO1A COL1A1 RAB23 USP5 PSMC6 SRSF1 GLUD1 HSPA12A SEC23A IDH3A MANF CHMP4B PPP2R2A MAP4 RPL35A AGT EPHX1 TFG ATP6V0D1 APEH LDHB UBQLN2 MYH14 ANK1 RPL5 HADHA CFL2 EEF1D LGALS1 DHX9 MYH9 CANX NPM1 CEND1 RPL9 SERPINC1 BIN1 PURA PPIA VDAC2 PEPD GSTZ1 SERPINB1 STX1B USO1 OXSR1 RPS9 HLA-A EIF2S1 PHB1 PPP2CA PARK7 PAFAH1B2 KATNAL2 UQCRB ILF3 PDHB ASS1 TUBB4B CRK HDGF CKAP4 TMED10 VCL RPS7 GNG7 STIP1 ARHGDIB AKR1A1 PPP5C CORO1C ZNF648 RPS25 PON1 RPL31 FBXO2 CRIP2 SERPINF1 NHERF1 ACOT13 ATP6V1D PALM GPX1 IPO7 FLOT2 PLPP3 RPL24 RACK1 FKBP2 SNRPD2 PSMB7 FLNA ANXA4 RPL14 NDUFV1 ATP6V1E1 LUC7L2 ANXA2 AHNAK PPIB GAP43 GNG12 CAND1 RUFY3 COX7A2 APOA2 ANXA7 SLC25A1 SUCLG1 THY1 CD59 IGLL5 SEPTIN6 HSPE1 P4HB FKBP3 DDOST SKP1 DNAJB11 SFXN1 KIF5B TPT1 PLP1 PSAT1 PSMB6 DYNLL1 SCRN1 CCT4 SERBP1 CD9 CCDC124 CYCS FKBP5 SLC4A1 RAB14 CRYZ TUBB2B PRDX4 CCT5 COL4A2 GPD1L PSMC2 QKI CD44 KHDRBS3 ATP1B2 RAB35 ALDH5A1 RPLP1 S100A6 ITPA AK4 STOM COL1A2 IGL RPL23 GRHPR RPS13 APMAP DSTN FGF1 S100A13 NNMT ANP32E MACROH2A1 PKM IMPDH2 TXNDC5 PA2G4 CADM2 HNRNPK RPL13 TRMT2A LMAN1 CMBL FGA RAB8B SF3B2 SEC61G ALDH2 UQCR10 ATP5F1B PPBP C1QC HADHB ACTR3 RPL19 POSTN GSS GNB2 ACTR2 RBMX MAOB HNRNPC RPL22 ATOX1 PRXL2A PFKM PFKP RPS16 NEFL TMEM205 GYG1 RTCB PTRHD1 CFH ABHD10 CSRP1 SEPTIN7 LAMP1 PSME2 NCEH1 RBM39 HNRNPF CLTCL1 ASPH HMGN4 HYOU1 TAGLN2 PSMC4 PRDX1 AZGP1 GLUL ATP6V1H HSP90B1 AP2S1 DCTN2 CHCHD3 ACO2 LDHA CAV1 ERH TBCB AHSA1 EZR RALB SND1 EPB41L2 PDAP1 CTNNB1 TKT SEPTIN9 ATP5MK ENO2 GSPT1 COPA RPS6 ALAD GBE1 WARS1 TPPP3 MGST1 HNRNPA1 LAMTOR1 CRABP1 ZYX MGST3 WASL NUDC RPS4X TUBB4A SRP9 CBR1 ALDOA RPS19 HSP90AB1 FLOT1 FGG FARSB NASP RPS23 PFN2 RIDA AHCY CA2 TPI1 TRIM33 SAE1 ERP44 ATP6V1B2 C5 COPS6 PLP2 AK1 HMGA1 NSF PDIA6 QDPR RPS17 IMPA1 UBE2L3 PGLS ATP2B1 DCN CCT7 PRKDC NDUFS4 CHMP1A NNT ARPC3 PDHA1 ATP2B4 SNX3 SSBP1 SH3BGRL3 LANCL1 AHCYL1 NDUFS3 BDH2 PRDX5 FAU VPS35 CTSD HBA1 SLC1A3 PAK2 SLC25A11 TPM4
